Gene lists read by software from the paper's tables and supplementary files (Rummagene). Names were converted to human gene symbols, whatever the organism studied; row order is not kept.

Genes (1808): A2M AAK1 ABCG2 ABHD17A ABI3 ABRACL ACAA1 ACADVL ACAP1 ACAT1 ACKR1 ACP1 ACP3 ACP5 ACSL4 ACTA2 ACTB ACTG1 ACTN4 ACTR2 ACTR3 ADAM15 ADAM28 ADGRE5 ADGRG1 ADGRL4 ADH5 ADI1 ADIRF ADPGK ADRB2 ADRM1 AEBP1 AGTRAP AHSA1 AIF1 AKAP12 AKAP13 AKAP9 AKR1A1 AKR1B1 ALAS1 ALDH1A1 ALDH1A3 ALDH2 ALDOA ALKBH7 ALOX5 ALOX5AP AMD1 AMZ2 ANAPC11 ANAPC13 ANKRD12 ANKRD28 ANKRD44 ANP32A ANP32B ANP32E ANTKMT ANXA1 ANXA11 ANXA2 ANXA3 ANXA4 ANXA5 ANXA6 AP1S2 AP2M1 AP2S1 AP3S1 API5 APLP2 APMAP APOBEC3C APOBEC3G APOC1 APOD APOE APP APRT AQP1 AREG ARF4 ARF5 ARF6 ARFGAP2 ARG2 ARGLU1 ARHGAP15 ARHGAP18 ARHGAP24 ARHGAP25 ARHGAP29 ARHGAP30 ARHGAP45 ARHGDIA ARHGDIB ARHGEF1 ARHGEF6 ARID4B ARL2 ARL4A ARL4C ARL6IP1 ARL6IP4 ARL6IP5 ARMCX3 ARMH1 ARPC1A ARPC1B ARPC2 ARPC3 ARPC4 ARPC5 ARPC5L ARRB2 ASAH1 ASRGL1 ATF4 ATF6B ATG3 ATG4C ATM ATOX1 ATP5F1A ATP5F1B ATP5F1C ATP5F1D ATP5F1E ATP5IF1 ATP5MC1 ATP5MC2 ATP5MC3 ATP5ME ATP5MF ATP5MG ATP5MJ ATP5MK ATP5PB ATP5PD ATP5PF ATP5PO ATP6AP2 ATP6V0A2 ATP6V0B ATP6V0D1 ATP6V0E1 ATP6V1B2 ATP6V1E1 ATP6V1F ATP6V1G1 ATRX AUP1 AURKAIP1 AXL AZGP1 B2M BACE2 BAG1 BANF1 BANK1 BASP1 BATF BAX BCAM BCAP31 BCAS4 BCL11A BCL2A1 BEX3 BEX4 BGN BHLHE40 BID BIN1 BIN2 BIRC3 BLK BLNK BLOC1S1 BLOC1S2 BLVRA BLVRB BMP2K BNIP2 BNIP3 BNIP3L BRD2 BRI3 BRK1 BSG BST2 BTF3 BTG1 BTG2 BTK BTN3A2 BUB3 BUD31 BZW1 C12orf57 C12orf75 C14orf119 C16orf54 C19orf53 C1D C1QA C1QB C1QBP C1QC C1R C1S C1orf162 C1orf56 C3AR1 C9orf78 CALCRL CALD1 CALHM6 CALM1 CALM2 CALM3 CALR CAMLG CAMTA1 CANX CAP1 CAPG CAPZA1 CAPZA2 CAPZB CARD16 CARD19 CARHSP1 CASP1 CASP4 CAST CAV1 CAV2 CAVIN1 CAVIN2 CAVIN3 CBR1 CBX3 CCDC107 CCDC12 CCDC25 CCDC50 CCDC69 CCDC80 CCDC85B CCL14 CCL3 CCL4 CCL4L2 CCL5 CCND3 CCNDBP1 CCNG1 CCNH CCNI CCNL1 CCT3 CCT5 CD14 CD151 CD164 CD19 CD2 CD22 CD24 CD247 CD27 CD300A CD302 CD320 CD34 CD37 CD3D CD3E CD3G CD44 CD46 CD47 CD48 CD52 CD53 CD55 CD59 CD6 CD63 CD68 CD69 CD7 CD74 CD79A CD79B CD81 CD82 CD83 CD84 CD86 CD8A CD8B CD9 CD96 CD99 CDC37 CDC42 CDC42SE1 CDC42SE2 CDK2AP2 CEBPB CEBPD CELF2 CENPX CEPT1 CFD CFL1 CFLAR CHCHD1 CHCHD10 CHCHD2 CHD9 CHMP2A CHMP3 CHMP4A CHMP4B CHMP5 CHP1 CHPT1 CHST12 CHST2 CHURC1 CIB1 CIRBP CISD3 CITED2 CKB CKLF CKS1B CLDN3 CLDN4 CLDN5 CLDND1 CLEC14A CLEC2B CLEC2D CLEC7A CLIC1 CLIC3 CLIC4 CLK1 CLNS1A CLTA CLU CMC1 CMPK1 CMTM3 CMTM6 CNBP CNDP2 CNN3 CNPY3 CNRIP1 COA3 COL18A1 COL1A1 COL1A2 COL3A1 COL6A1 COL6A2 COMMD6 COMT COPE COPRS COPS9 COPZ1 CORO1A CORO1B COTL1 COX11 COX14 COX17 COX20 COX4I1 COX5A COX5B COX6A1 COX6B1 COX6C COX7A1 COX7A2 COX7A2L COX7B COX7C COX8A COXFA4 CPA3 CPE CPNE1 CPVL CRBN CREB3L4 CREM CRIP1 CRIP2 CRYAB CSF1R CSF2RA CSF2RB CSK CSNK1A1 CSRP1 CST3 CST7 CSTB CTDSP1 CTNNAL1 CTNNB1 CTNNBL1 CTSB CTSC CTSD CTSH CTSL CTSS CTSW CTSZ CTTN CUTA CXCL16 CXCR3 CXCR4 CXCR6 CXXC5 CYB561A3 CYB5A CYB5R3 CYBA CYBB CYBC1 CYC1 CYRIB CYSLTR1 CYSTM1 CYTIP CYYR1 DAD1 DAZAP2 DBI DBNL DCK DCN DCTN3 DCXR DDAH2 DDIT3 DDIT4 DDOST DDT DDX17 DDX18 DDX21 DDX24 DDX3X DDX46 DDX5 DDX6 DEK DENND1B DENND2D DHRS7 DHRS9 DHX36 DIPK2B DKC1 DLC1 DMAC1 DNAJA1 DNAJB1 DNAJB6 DNAJB9 DNAJC1 DNAJC19 DNAJC7 DNPH1 DOK2 DPM3 DPP7 DPY30 DPYSL2 DR1 DRAM2 DRAP1 DSTN DUSP1 DUSP2 DUSP23 DUSP6 DUT DYNC1I2 DYNLL1 DYNLRB1 DYNLT1 DYNLT3 EAPP ECH1 ECHDC2 ECHS1 ECSCR EDF1 EEF1A1 EEF1B2 EEF2 EFCAB14 EFEMP2 EFHD2 EGFL7 EGR1 EHD4 EID1 EIF1 EIF1AX EIF1AY EIF1B EIF2S2 EIF2S3 EIF3D EIF3E EIF3F EIF3G EIF3H EIF3I EIF3L EIF3M EIF4A1 EIF4A2 EIF4B EIF5 EIF5A EIF5B ELAVL1 ELF1 ELOB EMB EMCN EMP2 EMP3 ENG ENO1 ENTPD1 ENY2 EPAS1 EPC1 EPHX1 ERG28 ERGIC1 ERGIC3 ERH ERP29 ESAM ESD ESYT1 ETFB ETS1 ETS2 EVI2A EVI2B EVL EZR FAAP20 FAM133B FAM162A FAM167B FAM174C FAM177A1 FAM204A FAM3B FAU FBL FBLN1 FBXL15 FCER1A FCER1G FCGR3A FCGRT FCMR FCRL2 FCRLA FDPS FERMT3 FGFBP2 FGFR1OP2 FGL2 FGR FHL1 FIS1 FKBP11 FKBP1A FKBP2 FKBP3 FKBP4 FKBP8 FLNA FLOT1 FMC1 FMNL1 FNBP1 FOS FOSB FOXA1 FOXP1 FSTL1 FTH1 FTL FUS FXR1 FXYD1 FXYD3 FXYD5 FYB1 FYN GABARAPL2 GADD45B GADD45GIP1 GAPDH GAPT GAS6 GASK1B GATA2 GBE1 GCA GCSAML GDI2 GIMAP1 GIMAP4 GIMAP7 GLIPR1 GLIPR2 GLMP GLO1 GLRX GLUD1 GLUL GMFG GMPR GNAI2 GNAS GNB2 GNG11 GNG2 GNG5 GNLY GNPTAB GOLM1 GPBP1 GPR171 GPR183 GPR34 GPR65 GPSM3 GPX3 GPX4 GRAP2 GRB2 GRN GSN GSTK1 GSTO1 GSTP1 GTF2H5 GTF3A GTF3C6 GUK1 GUSB GYPC GZMA GZMB GZMH GZMM H1-0 H1-2 H2AC6 H2AJ H2AZ1 H2AZ2 H2BC21 H3-3A H3-3B H4C3 HADHB HAVCR2 HBP1 HCFC1R1 HCK HCLS1 HCST HDC HDLBP HEBP2 HERPUD1 HES1 HEXA HEXB HEXIM1 HIF1A HIGD2A HINT1 HINT2 HLA-A HLA-B HLA-C HLA-DMA HLA-DMB HLA-DPA1 HLA-DPB1 HLA-DQA1 HLA-DQA2 HLA-DQB1 HLA-DRA HLA-DRB1 HLA-DRB5 HLA-E HLA-F HMG20B HMGB2 HMGN1 HMGN2 HMGN3 HMOX2 HNMT HNRNPA0 HNRNPA1 HNRNPA2B1 HNRNPA3 HNRNPD HNRNPDL HNRNPH1 HNRNPH2 HNRNPH3 HNRNPM HNRNPU HOMER2 HOPX HOXB13 HOXB2 HP1BP3 HPCAL1 HPGD HPGDS HS3ST1 HSBP1 HSD17B11 HSD17B12 HSD17B4 HSP90AB1 HSP90B1 HSPA1A HSPA8 HSPB1 HSPB6 HSPD1 HSPE1 HSPG2 HVCN1 HYAL2 IAH1 ICAM2 ICAM3 ID1 ID2 ID3 IDH1 IDH2 IDH3G IDS IER2 IER3IP1 IFI16 IFI27 IFI27L2 IFI30 IFI6 IFITM1 IFITM2 IFITM3 IFNGR1 IFNGR2 IGF1 IGFBP2 IGFBP4 IGFBP5 IGFBP6 IGFBP7 IGSF6 IK IKZF1 IL10RA IL16 IL18 IL2RB IL2RG IL32 IL33 IL33R IL4R IL6ST IL7R ILK IMP3 IMPDH2 INKA1 INPP5D INTS6 IQGAP1 IRF1 IRF2 IRF3 IRF8 ISCU ISG15 ISG20 ITGB1 ITGB2 ITM2A ITM2B ITM2C JAK1 JAM2 JAML JCHAIN JKAMP JPT1 JTB JUN JUNB JUND KCNK6 KCNMB1 KCTD12 KDELR2 KHDRBS1 KIF22 KIT KLF2 KLF6 KLK2 KLK3 KLK4 KLRB1 KLRC1 KLRD1 KLRF1 KLRG1 KMT2E KRCC1 KRT10 KRT18 KRT19 KRT8 KRTCAP2 KTN1 LAGE3 LAIR1 LAMTOR1 LAMTOR2 LAMTOR4 LAMTOR5 LAP3 LAPTM4A LAPTM5 LAT LAT2 LBH LCK LCP1 LDB2 LDHA LDHB LEPR LEPROT LEPROTL1 LGALS1 LGALS3 LGALS3BP LGALS9 LHFPL6 LIFR LIMA1 LIMD2 LIMS2 LIPA LITAF LLPH LMAN2 LMCD1 LMNA LMO4 LPAR6 LPCAT2 LRCH4 LRPAP1 LRRC26 LRRFIP1 LSM14A LSM2 LSM3 LSM4 LSM5 LSM7 LSP1 LST1 LTAP1 LTB LTBP4 LTC4S LUC7L3 LUM LY6E LY86 LY96 LYL1 LYPLA1 LYZ M6PR MACROH2A1 MAF1 MAFB MAGED2 MAOB MAP1LC3A MAP1LC3B MAP3K13 MAPK1 MAPRE1 MARCKS MARCKSL1 MAST4 MATK MBNL1 MBOAT7 MBP MCL1 MDH1 MDH2 MDK MDM4 MEAF6 MED10 MEF2C MEIS2 MESP1 METAP2 METTL26 METTL8 METTL9 MFAP4 MFF MFGE8 MFSD1 MGAT1 MGP MGST1 MGST2 MGST3 MICOS10 MICOS13 MIDEAS MIEN1 MIF MITF MLF2 MMAB MMADHC MMP2 MMP24OS MMRN2 MNDA MOB1A MORF4L1 MORF4L2 MPC2 MPHOSPH8 MPST MRFAP1 MRPL20 MRPL23 MRPL27 MRPL33 MRPL36 MRPL40 MRPL41 MRPL42 MRPL51 MRPL52 MRPL54 MRPL55 MRPL57 MRPS21 MRPS26 MRPS33 MRPS34 MRPS6 MS4A1 MS4A2 MS4A4A MS4A6A MS4A7 MSMB MSN MSRA MT1E MT1F MT1G MT1M MT1X MT2A MTCH1 MTDH MTIF3 MTLN MTPN MYADM MYB MYCBP2 MYDGF MYH9 MYL12A MYL12B MYL9 MYO1F MZT1 MZT2A MZT2B N4BP2L2 NAA10 NAA38 NAA50 NACA NAGK NAMPT NANS NAP1L1 NBL1 NCBP2 NCF1 NCF4 NCKAP1L NCOA4 NCOR2 NCR3 NDFIP2 NDN NDRG1 NDRG2 NDUFA1 NDUFA11 NDUFA12 NDUFA13 NDUFA2 NDUFA3 NDUFA5 NDUFA6 NDUFA7 NDUFA8 NDUFAB1 NDUFAF3 NDUFAF8 NDUFB1 NDUFB10 NDUFB11 NDUFB2 NDUFB3 NDUFB4 NDUFB5 NDUFB6 NDUFB7 NDUFB9 NDUFC1 NDUFS5 NDUFS6 NDUFS8 NDUFV2 NDUFV3 NEDD4L NEDD8 NENF NFE2L2 NFIA NFIB NFKBIA NFKBIZ NHERF1 NHERF2 NHP2 NICOL1 NINJ1 NKG7 NKX3-1 NME1 NME3 NME4 NMT2 NNMT NOP10 NOP53 NOSIP NOSTRIN NPC2 NPDC1 NPM1 NPY NR4A1 NR4A2 NRBP1 NRN1 NSA2 NSD3 NSMCE1 NT5C NUCB1 NUCKS1 NUCLEOLIN NUDC NUDT4 NUPR1 OAT OAZ1 OAZ2 OCIAD2 ODC1 OGA ORAI2 ORMDL1 OSBPL8 OST4 OSTF1 OTUB1 P4HB PA2G4 PABPC1 PAPOLA PARK7 PARP1 PAXX PBXIP1 PCBD1 PCBP1 PCBP2 PCMT1 PCOLCE PCSK7 PDAP1 PDCD10 PDCD4 PDCD6 PDE4B PDIA6 PDLIM1 PDLIM2 PDLIM5 PEBP1 PECAM1 PEF1 PERP PET100 PFDN5 PFKL PFN1 PFN2 PGAM1 PGLS PHB1 PHF14 PHF20 PHPT1 PIK3IP1 PIM1 PIM3 PIN1 PIN4 PIP4K2A PKIG PKM PLA2G2A PLAAT3 PLAAT4 PLAC8 PLAC9 PLAT PLAUR PLD3 PLEK PLEKHF1 PLEKHF2 PLGRKT PLIN2 PLK3 PLP2 PLPP1 PLPP5 PLSCR1 PLVAP PMEPA1 PMP22 PNISR PNKD PNN PNRC1 POLD4 POLE4 POLR2F POLR2G POLR2I POLR2J POLR2K POLR2L POLR3GL POMP POU2F2 PPA1 PPCS PPDPF PPIA PPIB PPIC PPIG PPM1K PPP1CA PPP1CB PPP1R11 PPP1R12A PPP1R14A PPP1R15A PPP1R18 PPP1R2 PPP1R7 PPP2R5C PPP3CA PPT1 PRAC1 PRCP PRDM1 PRDX1 PRDX2 PRDX3 PRDX5 PRDX6 PRELID1 PRF1 PRKAR1A PRMT1 PRMT2 PRNP PROCR PRP4K PRPF38B PRR13 PRRC2C PRSS23 PRXL2A PSAP PSMA1 PSMA2 PSMA4 PSMB1 PSMB10 PSMB3 PSMB5 PSMB6 PSMB7 PSMB8 PSMB9 PSMC2 PSMD12 PSMD8 PSME2 PTGDR PTGDS PTGER4 PTGS1 PTMA PTMS PTN PTP4A2 PTPN22 PTPN4 PTPN6 PTPN7 PTPRA PTPRC PTRHD1 PTTG1IP PYCARD PYHIN1 QPCT RAB11A RAB13 RAB18 RAB1A RAB27B RAB2A RAB32 RAB34 RAB37 RAB4A RAB5C RAB7A RABAC1 RAC1 RAC2 RACK1 RAD21 RALB RALY RAMP1 RAMP2 RAMP3 RANBP1 RAP1A RAP1B RAP2C RARRES2 RASAL3 RASGRP2 RASSF1 RASSF5 RB1 RBBP4 RBM23 RBM25 RBM3 RBM39 RBM6 RBM7 RBM8A RBMX RBX1 RCN2 RCSD1 RDH11 RDX REL RENBP RESF1 REX1BD REXO2 RGCC RGS1 RGS10 RGS13 RGS19 RGS2 RGS5 RHBDD2 RHEB RHEX RHOA RHOBTB3 RHOC RHOF RHOG RHOH RILPL2 RIPOR2 RNASE1 RNASE6 RNASEH2B RNASET2 RNF13 RNF130 RNF145 RNF146 RNF167 RNF181 RNF213 RNF5 RNF7 RNMT RNPS1 ROMO1 RORA RPA2 RPAIN RSL1D1 RSRC1 RSRC2 RSRP1 RTF2 RTN3 RTN4 RTRAF RUNX3 S100A10 S100A11 S100A13 S100A16 S100A4 S100A6 S100A9 S1PR4 SAMD3 SAMHD1 SAMSN1 SAP18 SAR1A SARAF SASH3 SAT1 SAT2 SBDS SCAF11 SCAND1 SCIMP SCOC SCP2 SDC2 SDCBP SDF2L1 SDF4 SDHC SEC11A SEC11C SEC61B SEC61G SEC62 SEC63 SELENOF SELENOH SELENOK SELENOM SELENOP SELENOT SELENOW SELL SELP SEM1 SEMA4D SERBP1 SERF2 SERINC1 SERINC3 SERP1 SERPINA1 SERPINB1 SERPINB6 SERPINB9 SERPINF1 SERPING1 SET SF1 SF3B1 SF3B2 SF3B5 SF3B6 SFN SFPQ SFRP2 SFT2D1 SGK1 SH2D2A SH3BGRL SH3BGRL3 SH3KBP1 SHARPIN SIGIRR SIT1 SKAP2 SKIL SKP1 SLA SLC16A3 SLC18A2 SLC25A3 SLC25A39 SLC25A5 SLC25A6 SLC2A3 SLC30A4 SLC38A2 SLC39A6 SLC3A2 SLC40A1 SLC44A4 SLC45A3 SLC46A3 SLC7A7 SLCO2A1 SLIRP SMAP2 SMARCB1 SMCO4 SMDT1 SMIM14 SMIM22 SMIM26 SMIM3 SMIM30 SMS SMYD3 SNCG SNRPB SNRPB2 SNRPC SNRPD3 SNRPE SNRPF SNRPG SNRPN SNU13 SNX10 SNX2 SNX3 SNX5 SOCS1 SOCS3 SOD1 SOD3 SON SORD SOX18 SOX4 SP100 SP110 SPARC SPARCL1 SPART SPATS2L SPCS1 SPDEF SPG21 SPI1 SPIB SPINT2 SPN SPNS1 SPOCK2 SPON2 SPTBN1 SQSTM1 SRGN SRI SRP14 SRP68 SRP9 SRRM1 SRRM2 SRSF11 SRSF2 SRSF3 SRSF5 SRSF7 SRSF9 SSNA1 SSR1 SSR3 SSR4 SSU72 ST13 STARD10 STARD3NL STAT3 STEAP1 STEAP2 STING1 STK17A STK17B STK4 STMN1 STMP1 STOM STUB1 STX3 STX7 STXBP2 SUB1 SUMO1 SUMO2 SUMO3 SUN2 SUPT4H1 SVIP SWAP70 SYAP1 SYF2 SYNGR2 SYPL1 SYTL1 SYTL3 TACC1 TACSTD2 TAF1D TAF7 TAGLN TAGLN2 TALDO1 TAPBP TBC1D10C TBCA TBCB TBX21 TBXAS1 TCEA3 TCEAL4 TCEAL8 TCEAL9 TCF25 TCF4 TDRD3 TENT2 TENT5A TERF2IP TES TESPA1 TFB1M TFF3 TFPI TGFB1 TGFBR2 THRAP3 TIMM13 TIMM8B TIMP1 TIMP3 TINAGL1 TJP1 TKT TLE5 TLN1 TLR10 TM2D1 TM4SF1 TM6SF1 TM9SF3 TMA7 TMBIM4 TMCO1 TMED10 TMED2 TMED3 TMED9 TMEM134 TMEM141 TMEM147 TMEM14B TMEM14C TMEM154 TMEM160 TMEM167A TMEM176B TMEM219 TMEM230 TMEM243 TMEM256 TMEM258 TMEM273 TMEM50A TMEM59 TMEM88 TMEM9B TMPRSS2 TMSB10 TMSB15A TMSB4X TMX1 TMX4 TNFAIP3 TNFAIP8 TNFRSF13B TNFRSF13C TNFRSF1A TNFSF10 TNFSF13B TNRC6B TOB1 TOMM20 TOMM7 TPD52 TPD52L1 TPI1 TPM1 TPM2 TPM3 TPM4 TPPP3 TPR TPSAB1 TPSB2 TPST2 TPT1 TRA2B TRABD TRAF3IP3 TRAM1 TRAPPC2L TRAPPC6A TREM2 TRIM38 TRMT112 TRPM4 TSC22D1 TSC22D3 TSC22D4 TSEN54 TSHZ2 TSPAN1 TSPAN4 TSPAN7 TSPAN8 TSPO TSPYL1 TSSC4 TSTD1 TTC14 TTC19 TTC3 TTC38 TUBA1A TUBA1B TUBA4A TUBB TUBB4B TWF2 TXN TXN2 TXNDC17 TXNIP TYMP TYROBP UBA52 UBB UBC UBE2D2 UBE2D3 UBE2I UBE2J1 UBE2L3 UBE2N UBL5 UBXN1 UCP2 UFC1 UGP2 UPF2 UQCC2 UQCR10 UQCR11 UQCRB UQCRFS1 UQCRH UQCRQ USE1 USP15 UXT VAMP2 VAMP5 VAMP8 VAPA VASP VAT1 VDAC1 VDAC2 VIM VKORC1 VMA22 VPREB3 VPS29 VPS35 VPS4B VSIR VWA1 VWA5A VWF WAS WASF2 WDR1 WDR83OS WIPF1 WSB1 XAB2 XBP1 XCL1 XCL2 XRCC5 YAF2 YBX1 YBX3 YPEL5 YWHAB YWHAE YWHAH YWHAQ YWHAZ ZAP70 ZC3HAV1 ZDHHC12 ZEB2 ZFAND5 ZFP36 ZFP36L1 ZFP36L2 ZFYVE21 ZG16B ZNF207 ZNHIT1 ZRANB2
Column: mmc2.csv--gene
Caption: Supplementary material

Paper: PMC10663703
